Gene lists read by software from the paper's tables and supplementary files (Rummagene). Names were converted to human gene symbols, whatever the organism studied; row order is not kept.

Genes (21): ALDH7A1, CACNA1A, CHRNA2, CHRNA4, CHRNB2, EPM2A, GRIN2A, KCNQ2, KCNQ3, KCNT1, PCDH19, PNPO, POLG, PRRT2, SCN1A, SCN2A, SCN8A, SLC13A5, SLC2A1, TSC1, TSC2
Column: MCS004135Tho.nxml--Gene
Caption: potassium channelopathies, and other rare inborn errors of metabolism (e.g., cerebral creatine deficiency syndromes) (**Table 2**)  Genes and syndromes with therapeutic implicationsALDH7A1CACNA1ACHRNA2CHRNA4CHRNB2EPM2AGRIN2AKCNQ2KCNQ3KCNT1PCDH19PNPOPOLGPRRT2SCN1ASCN2ASCN8ASLC13A5SLC2A1TSC1TSC2

Paper: PMC6672032
